Paper: PMC6223002
Gene lists read by software from the paper's tables and supplementary files (Rummagene). Names were converted to human gene symbols, whatever the organism studied; row order is not kept.

Column: 12884_2018_Article_2066.nxml--Gene_name
Caption: A total of **2**  The differentially expressed proteins identified in syncytiotrophoblast from patients with GDM with subsequently developed PE and patients with GDMWDR1FLT1HPGDRNASEH2CABP1MUC1ANXA4PAPPA2ERO1AKIF1BPATF3TXNRD1NDUFV3GSTA3ASPSCR1TCHHMRGBPAHCYL2PABPC4
Genes (18): AHCYL2, ANXA4, ASPSCR1, ATF3, ERO1A, FLT1, GSTA3, HPGD, KIFBP, MRGBP, MUC1, NDUFV3, PABPC4, PAPPA2, RNASEH2C, TCHH, TXNRD1, WDR1
